Paper: PMC5517149 (part 3 of 3)
Source: Rummagene, which extracts columns of genes from supplementary tables. Genes are given as human symbols even where the study used another organism, and not in the table's order.

Column: elife-25555-fig5-data1.xlsx-Figure_5_source_data_1-Gene_names
Caption: family members (Figure 5A and B; Figure 5—figure supplement 1; Figure 5—figure supplement 2; **Figure 5—source data 1**)  IP-interactome of RTN1, RTN2, RTN3 and RTN4 long isoforms.IP-interactome analyses were performed using the SILAC-labeling strategy in U2OS after 24-hr treatment with 1 µg/ml of doxycycline. Bafilomycin A1, 200 ng/ml, was added for 2 hr. Peptides with Log2 (Heavy/Light [H/L]) ratios ≥1 and a p value ≤ 0.05 were considered significantly enriched.DOI: http://dx.doi.org/10.7554/eLife.25555.020
Genes (2340): AAAS, AAK1, AAR2, AASDHPPT, AATF, ABCB10, ABCB7, ABCD3, ABCE1, ABCF1, ABCF2, ABHD11, ABHD12, ABHD14B, ABLIM1, ABRACL, ABT1, ACAD9, ACIN1, ACLY, ACO1, ACOT9, ACOX1, ACP1, ACSL3, ACTB, ACTBL2, ACTG1, ACTL6A, ACTN1, ACTN4, ACTR1A, ACTR2, ACTR3, ACTR5, ACYP1, ADAR, ADCY3, ADI1, ADK, ADNP, ADRM1, AFAP1L1, AFDN, AFG2A, AFG2B, AFG3L2, AGFG1, AGK, AGL, AGO2, AGO3, AGPAT2, AGPS, AHCTF1, AHCY, AHNAK, AHSA1, AIF1L, AIFM1, AIFM2, AIMP1, AIMP2, AK1, AK2, AKAP8, AKAP8L, AKR1B1, ALDH18A1, ALDH1B1, ALDH3A2, ALDOA, ALG1, ALG13, ALG3, ALKBH5, ALYREF, AMFR, AMIGO2, AMOTL2, ANKRD13C, ANKRD17, ANLN, ANO10, ANP32A, ANTKMT, ANXA1, AP1G2, AP1S1, AP2A1, AP2A2, AP2B1, AP2M1, AP2S1, AP3S1, APC, APEX1, APMAP, APOB, APOBEC3B, APOBEC3C, APOBEC3F, APOL2, APOOL, APRT, AQR, AREL1, ARF4, ARF5, ARF6, ARG1, ARGLU1, ARHGAP21, ARHGAP23, ARHGEF17, ARHGEF2, ARHGEF39, ARHGEF5, ARID1A, ARL1, ARL3, ARL6IP5, ARL8B, ARMCX3, ARPC1A, ARPC1B, ARPC2, ARPC3, ARPC5, ARPC5L, ARVCF, ASCC1, ASCC3, ASF1A, ASF1B, ASPH, ASPHD1, ASPHD2, ATAD1, ATAD2, ATAD3A, ATAD3B, ATF6, ATF6B, ATG101, ATL2, ATL3, ATP13A3, ATP1A1, ATP1B1, ATP1B3, ATP2A2, ATP2B1, ATP2C1, ATP5F1A, ATP5F1B, ATP5F1C, ATP5F1D, ATP5ME, ATP5MF, ATP5MG, ATP5MK, ATP5PB, ATP5PD, ATP5PF, ATP5PO, ATP6V0C, ATP6V1E1, ATXN2, ATXN2L, AUP1, AURKA, AURKB, AXL, AZGP1, B2M, B3GAT3, B4GAT1, BABAM2, BAG2, BAG3, BAG4, BAG5, BAIAP2, BANF1, BAX, BAZ1A, BAZ1B, BCAP29, BCAS2, BCLAF1, BET1, BIRC5, BLMH, BLVRA, BLVRB, BMS1, BOP1, BPHL, BPIFA1, BPIFB1, BRI3, BRI3BP, BRIX1, BTF3, BUB3, BUD23, BUD31, BYSL, C10orf67, C11orf98, C1D, C1QBP, C5orf15, C6orf120, C8orf33, C8orf82, CA2, CACNA2D1, CACYBP, CAD, CALCOCO2, CALD1, CALML5, CAMK2D, CAMK2G, CAND1, CANX, CAP1, CAPN1, CAPN2, CAPNS1, CAPRIN1, CAPZA1, CAPZA2, CAPZB, CARHSP1, CARM1, CASP14, CAT, CAV1, CAVIN1, CBFB, CBLL1, CBR1, CBX1, CBX3, CBX5, CCAR1, CCAR2, CCDC102A, CCDC12, CCDC137, CCDC47, CCDC80, CCDC86, CCDC88B, CCN1, CCNB1, CCNY, CCT2, CCT3, CCT4, CCT5, CCT6A, CCT7, CCT8, CD109, CD2BP2, CD44, CD59, CD63, CD70, CD82, CDA, CDC20, CDC27, CDC37, CDC42, CDC42EP1, CDC5L, CDCA2, CDCA5, CDCA8, CDH13, CDH2, CDK5RAP1, CDK9, CDKAL1, CDKN2AIP, CDSN, CEBPB, CEBPZ, CELF1, CENATAC, CENPB, CENPE, CENPF, CENPN, CENPV, CEP131, CEP192, CEP290, CEP89, CERS2, CETN2, CETN3, CFAP20, CFL1, CFL2, CGGBP1, CGN, CGRRF1, CHAC2, CHAF1A, CHAF1B, CHAMP1, CHCHD3, CHD4, CHEK1, CHERP, CHLSN, CHMP1A, CHMP2B, CHMP3, CHMP4B, CHP1, CHPF, CHRAC1, CHST10, CHTOP, CIAO2B, CIB1, CIRBP, CISD1, CISD2, CIT, CKAP2, CKAP4, CKAP5, CKB, CLASP2, CLIC1, CLN6, CLNS1A, CLPTM1, CLTA, CLTC, CLU, CMAS, CMBL, CMSS1, CNBP, CNIH1, CNIH4, CNN2, CNN3, CNOT1, CNOT10, CNOT12, CNOT7, CNOT9, CNP, COA3, COA7, COIL, COL12A1, COMMD10, COMMD3, COMMD9, COMT, COPA, COPB1, COPB2, COPE, COPG1, COPS9, COPZ1, CORO1B, CORO1C, CORO2A, CORO2B, COTL1, COX15, COX20, COX6C, COXFA4, CPNE3, CPOX, CPSF1, CPSF2, CPSF3, CPSF4, CPSF6, CPSF7, CRACR2A, CRKL, CRNKL1, CROCC, CSDE1, CSE1L, CSNK1E, CSNK2A2, CSRP2, CSTA, CSTF1, CSTF2, CSTF3, CTBP1, CTBP2, CTCF, CTDSPL2, CTNNA1, CTNNA2, CTNNB1, CTNNBL1, CTNND1, CTPS1, CTSB, CTSD, CTSZ, CTTN, CUL1, CUL2, CUL3, CUX1, CWC15, CYB5B, CYC1, CYCS, CYFIP2, CYP51A1, DAD1, DAGLB, DAP3, DAPK3, DAZAP1, DBI, DBN1, DBT, DCAF13, DCD, DDB1, DDOST, DDX1, DDX10, DDX17, DDX18, DDX20, DDX21, DDX24, DDX27, DDX28, DDX39A, DDX39B, DDX41, DDX47, DDX49, DDX5, DDX50, DDX51, DDX52, DDX54, DDX56, DDX6, DDX60L, DEK, DERL1, DERL2, DGKE, DHCR7, DHFR, DHRS2, DHRS7, DHX15, DHX30, DHX33, DHX36, DHX37, DHX40, DHX57, DHX8, DHX9, DIDO1, DIMT1, DKC1, DLAT, DLG1, DLG5, DLST, DMAP1, DMBT1, DNAJA1, DNAJA2, DNAJA3, DNAJB1, DNAJB11, DNAJB12, DNAJB14, DNAJB2, DNAJB4, DNAJC10, DNAJC11, DNAJC13, DNAJC16, DNAJC19, DNAJC30, DNAJC7, DNAJC8, DNAJC9, DNPEP, DNPH1, DNTTIP1, DNTTIP2, DOCK6, DOCK7, DPF2, DPM1, DPM3, DPT, DR1, DRAP1, DRG1, DSC1, DSC3, DSG1, DSG2, DSP, DST, DSTN, DTX3L, DUSP11, DUSP3, DUT, DYNLL1, DYNLL2, EARS2, EBNA1BP2, EBP, ECD, ECHDC1, ECM1, EDC4, EDF1, EEF1A2, EEF1B2, EEF1D, EEF1G, EEF2, EFHD2, EFTUD2, EHMT1, EIF1, EIF1B, EIF2A, EIF2AK2, EIF2B3, EIF2S1, EIF2S2, EIF3A, EIF3B, EIF3D, EIF3E, EIF3F, EIF3G, EIF3I, EIF3K, EIF3L, EIF3M, EIF4A3, EIF4B, EIF4E, EIF4G1, EIF5A, EIF5B, EIF6, ELAC2, ELAVL1, ELOA, ELOB, ELOC, ELOVL1, ELOVL5, ELP1, ELP3, EMD, EMG1, ENO1, ENY2, EPB41L3, EPB41L5, EPHX1, EPM2AIP1, EPRS1, ERAL1, ERBIN, ERC1, ERCC3, ERH, ERI1, ERI3, ERLIN1, ERLIN2, ERP29, ERP44, ESF1, ESYT1, ESYT2, ETFA, EWSR1, EXD2, EXOSC1, EXOSC10, EXOSC2, EXOSC3, EXOSC4, EXOSC5, EXOSC6, EXOSC7, EXOSC8, EXOSC9, EZHIP, FABP5, FADS2, FADS3, FAF2, FAM120A, FAM241A, FAM241B, FAM32A, FAM91A1, FAR1, FARS2, FARSA, FASN, FASTKD2, FASTKD4, FAT1, FAU, FBL, FBLL1, FCF1, FDFT1, FEN1, FGF2, FHL2, FHOD1, FIBCD1, FIP1L1, FKBP2, FKBP8, FLII, FLNA, FLNB, FLNC, FLOT1, FLOT2, FMR1, FN1, FN3KRP, FNBP4, FNDC3B, FOXK1, FSCN1, FTH1, FTL, FTSJ1, FTSJ3, FUBP3, FUS, FXN, FXR1, FXR2, G3BP1, G3BP2, G6PD, GABARAP, GABARAPL1, GABARAPL2, GABRR2, GALK1, GALM, GANAB, GAPDH, GAR1, GART, GAS2L1, GAS2L3, GATAD2A, GATAD2B, GCN1, GCSH, GEMIN4, GEMIN5, GET4, GFPT1, GGCT, GJA1, GLG1, GLIPR2, GLO1, GLOD4, GLRX3, GLYR1, GMFB, GMPS, GNA13, GNAI1, GNAI2, GNAI3, GNAO1, GNAS, GNB1, GNB1L, GNB2, GNB4, GNG10, GNG12, GNG5, GNL2, GNL3, GNL3L, GNPNAT1, GOLGA7, GOLT1B, GOSR2, GPAM, GPAT4, GPC1, GPC4, GPC6, GPI, GPRC5A, GPX1, GPX8, GRB2, GRPEL1, GRPEL2, GRSF1, GRWD1, GSN, GSR, GSTK1, GSTP1, GTF2B, GTF2H1, GTF2H4, GTF2I, GTF3C1, GTF3C2, GTF3C3, GTF3C4, GTF3C5, GTPBP10, GTPBP4, GUF1, GXYLT1, H1-0, H1-1, H1-10, H3-7, H3C1, H3C15, H4C1, HACD3, HACL2, HADHA, HADHB, HAGH, HARS2, HAT1, HBS1L, HCFC1, HDAC1, HDAC2, HDGFL2, HDLBP, HEATR1, HEBP1, HEBP2, HEG1, HELZ2, HIGD1A, HIGD2A, HINT1, HK2, HLA-A, HM13, HMBS, HMGA1, HMGA2, HMGCR, HMGCS1, HMMR, HMOX2, HNRNPA0, HNRNPA2B1, HNRNPA3, HNRNPAB, HNRNPC, HNRNPD, HNRNPDL, HNRNPF, HNRNPH1, HNRNPH2, HNRNPH3, HNRNPK, HNRNPL, HNRNPM, HNRNPR, HNRNPU, HNRNPUL1, HP1BP3, HPRT1, HS2ST1, HSD17B10, HSD17B11, HSD17B12, HSD17B8, HSDL1, HSDL2, HSP90AA1, HSP90AB1, HSP90B1, HSPA4, HSPA5, HSPA6, HSPA8, HSPA9, HSPB1, HSPB8, HSPBP1, HSPD1, HSPE1, HSPE1-MOB4, HSPG2, HSPH1, HTRA2, HUWE1, HYOU1, IBA57, IDH1, IDH3B, IDI1, IFIT5, IFITM2, IFT25, IFT27, IFT56, IGF2BP2, IGF2BP3, IGF2R, IK, IKBIP, IL18, ILF2, ILF3, ILK, IMMT, IMP3, IMP4, IMPDH2, INCENP, IPO5, IPO7, IQGAP1, IQGAP3, IRS2, ISY1, ITGB1, ITM2B, ITM2C, ITPR1, ITPR2, ITPR3, ITPRID2, JPH1, JUN, JUP, KARS1, KAT7, KATNAL2, KDELR1, KDELR2, KDM2A, KDSR, KEAP1, KHDRBS1, KHDRBS3, KHSRP, KIAA1217, KIAA1671, KIDINS220, KIF11, KIF20A, KIF20B, KIF22, KIF23, KIF2A, KIF2C, KIF4A, KIFC1, KIRREL1, KLHL12, KNSTRN, KPLCE, KPNA2, KPNA3, KPNA4, KPNB1, KPRP, KRI1, KRR1, KRT18, KRT2, KRT6B, KTN1, LACTB, LACTB2, LAMB3, LAMC2, LAMTOR1, LAMTOR2, LAMTOR4, LANCL1, LANCL2, LAPTM4B, LARP1, LARP4, LAS1L, LAT2, LBR, LCLAT1, LCN1, LDHA, LEMD3, LEPROT, LEPROTL1, LGALS1, LGALS3BP, LGALS7, LGALS8, LGMN, LIG3, LIMA1, LIMCH1, LIPA, LLGL1, LLPH, LMAN1, LMNA, LMNB1, LMNB2, LMO7, LONP2, LOX, LOXL2, LPCAT1, LPGAT1, LRBA, LRCH3, LRCH4, LRPPRC, LRRC40, LRRC47, LRRC59, LRRFIP2, LSG1, LSM12, LSM14A, LSM14B, LSM2, LSM3, LSM4, LSM6, LSM8, LTF, LTN1, LTV1, LUC7L, LUC7L3, LUZP1, LYAR, LYN, LYPLA1, LYPLA2, LYZ, LZTS2, MACF1, MACO1, MACROH2A1, MACROH2A2, MAD2L1, MAFF, MAGEA1, MAGEA4, MAGEB2, MAGED1, MAGED2, MAGOHB, MAGT1, MAK16, MAN1B1, MAP2K3, MAP4, MAP7D1, MAPK1, MAPRE1, MARK2, MAST4, MAT2A, MATR3, MAX, MBOAT7, MCAT, MCM3, MCM4, MCM5, MCM6, MCM7, MCRIP2, MCRS1, MCTS1, MCU, MDC1, MDH1, MDH2, MDK, MDN1, MEAF6, MELTF, MEMO1, METAP1, METTL13, METTL14, METTL17, MFAP1, MFGE8, MFN2, MGA, MGME1, MGST3, MICAL2, MIDEAS, MIF, MIMS1, MIS18A, MISP, MIX23, MKI67, MLF2, MLH1, MMP14, MMP2, MOCS2, MOGS, MORF4L1, MOSPD1, MOV10, MOXD1, MPG, MPHOSPH10, MPHOSPH6, MPHOSPH8, MPI, MPRIP, MPST, MPV17L2, MPZL1, MRE11, MRGBP, MRM1, MRM2, MRM3, MRPL1, MRPL11, MRPL13, MRPL14, MRPL15, MRPL16, MRPL17, MRPL18, MRPL19, MRPL21, MRPL22, MRPL23, MRPL24, MRPL27, MRPL28, MRPL3, MRPL32, MRPL33, MRPL34, MRPL37, MRPL38, MRPL39, MRPL4, MRPL41, MRPL43, MRPL44, MRPL46, MRPL47, MRPL48, MRPL49, MRPL50, MRPL54, MRPL55, MRPL58, MRPL9, MRPS10, MRPS11, MRPS12, MRPS14, MRPS15, MRPS16, MRPS18B, MRPS2, MRPS21, MRPS22, MRPS23, MRPS24, MRPS25, MRPS26, MRPS27, MRPS28, MRPS30, MRPS31, MRPS33, MRPS34, MRPS35, MRPS5, MRPS6, MRPS7, MRPS9, MRTO4, MSH2, MSH6, MSI2, MSN, MT-ATP6, MT-ATP8, MT-CO2, MT-CO3, MT-ND3, MTA2, MTCH1, MTCH2, MTDH, MTERF3, MTFP1, MTG2, MTHFD1, MTHFD1L, MTHFD2, MTPAP, MTPN, MTREX, MTX2, MUC5B, MVP, MYADM, MYBBP1A, MYEF2, MYH10, MYH14, MYH9, MYL6, MYL6B, MYL9, MYLK, MYO18A, MYO19, MYO1B, MYO1C, MYO1D, MYO5A, MYO5B, MYO6, MYOF, NAA40, NAF1, NAGK, NANP, NAP1L1, NAP1L4, NASP, NAT10, NBAS, NBN, NBR1, NCAPD2, NCAPG2, NCBP1, NCBP2, NCBP3, NCCRP1, NCLN, NCOA4, NCOA5, NDC1, NDFIP1, NDFIP2, NDUFA10, NDUFA11, NDUFA13, NDUFA5, NDUFA9, NDUFAF4, NDUFB10, NDUFB4, NDUFC2, NDUFS1, NDUFS2, NDUFS3, NDUFV1, NDUFV2, NEDD8, NEFL, NEGR1, NES, NEXN, NF2, NFIC, NFS1, NFXL1, NGDN, NHP2, NIFK, NIP7, NIPSNAP1, NIPSNAP2, NKRF, NLE1, NLRC3, NLRP10, NME1, NME3, NMNAT1, NOA1, NOB1, NOC2L, NOC3L, NOC4L, NOL10, NOL11, NOL6, NOL7, NOL9, NOLC1, NONO, NOP10, NOP14, NOP16, NOP2, NOP56, NOP58, NOSIP, NOTCH2, NPM1, NPM3, NPRL3, NRP1, NSUN2, NSUN5, NT5DC2, NTHL1, NTM, NTMT1, NTPCR, NUCLEOLIN, NUDC, NUDCD2, NUDT1, NUDT16L1, NUDT21, NUFIP2, NUMA1, NUMB, NUP107, NUP133, NUP153, NUP155, NUP160, NUP210, NUP214, NUP37, NUP42, NUP43, NUP50, NUP85, NUP88, NUP93, NUP98, NUSAP1, NVL, NXF1, OAT, OCIAD1, OCIAD2, OGFOD2, OIP5, OPA1, OSBPL8, OSGEP, OSTC, OXA1L, P3H1, P4HB, PA2G4, PABPC1, PABPC4, PABPN1, PACSIN3, PAICS, PAIP1, PAIP2, PAK1IP1, PALLD, PALM2AKAP2, PALS1, PARD3, PARK7, PARL, PARN, PARP1, PARP2, PARP4, PARS2, PATJ, PAWR, PAXBP1, PCBD1, PCBP1, PCBP2, PCID2, PCLAF, PCM1, PCMT1, PCNA, PCNP, PDCD11, PDCD2, PDCD2L, PDCD6IP, PDF, PDHB, PDIA6, PDLIM2, PDLIM4, PDLIM7, PDS5B, PDZD11, PDZD8, PEAK1, PEBP1, PELP1, PEMT, PES1, PEX16, PFDN2, PFKM, PFKP, PFN1, PFN2, PGAM5, PGK1, PGLS, PGM1, PGRMC1, PGRMC2, PHAX, PHB1, PHB2, PHF14, PHF3, PHF5A, PHF6, PHGDH, PHLDA3, PHLDB2, PHPT1, PI4K2A, PI4KA, PIGH, PIGR, PIK3C2A, PIK3R4, PIN1, PINX1, PIP, PIP4K2A, PIP4K2B, PIP4K2C, PIP4P1, PIR, PITHD1, PITPNA, PITPNB, PKM, PKP1, PKP2, PKP3, PKP4, PLAUR, PLBD2, PLCD3, PLCXD2, PLD2, PLEC, PLEKHA5, PLEKHG3, PLK1, PLOD1, PLRG1, PLXNB2, PMPCB, PMVK, PNKD, PNN, PNO1, PNPLA6, PNPT1, POF1B, POGZ, POLDIP2, POLDIP3, POLE, POLR1A, POLR1C, POLR1D, POLR1E, POLR1F, POLR1G, POLR2A, POLR2B, POLR2C, POLR2D, POLR2E, POLR2G, POLR2H, POLR2L, POLRMT, POMGNT2, POP1, POP7, POR, POTEE, POTEJ, POU2F1, PPAT, PPFIBP1, PPHLN1, PPIA, PPIB, PPIC, PPIF, PPIG, PPIH, PPIL1, PPIL3, PPM1F, PPM1L, PPME1, PPP1CA, PPP1CB, PPP1CC, PPP1R10, PPP1R12A, PPP1R12B, PPP1R18, PPP1R9A, PPP1R9B, PPP2R1A, PPP2R5E, PRC1, PRDX1, PRDX2, PRDX3, PRDX4, PRDX5, PRDX6, PREB, PRH1, PRIM2, PRKAA1, PRKAG1, PRKDC, PRKRA, PRMT1, PRMT5, PRNP, PROCR, PRORP, PRPF19, PRPF3, PRPF31, PRPF4, PRPF40A, PRPF6, PRPF8, PRPSAP1, PRR11, PRRC2A, PRRC2B, PRRC2C, PRSS3, PSAT1, PSIP1, PSMA1, PSMA2, PSMA3, PSMA4, PSMA5, PSMA6, PSMA7, PSMB1, PSMB2, PSMB3, PSMB4, PSMB5, PSMB6, PSMB7, PSMC1, PSMC2, PSMC3, PSMC4, PSMC5, PSMC6, PSMD1, PSMD11, PSMD12, PSMD13, PSMD14, PSMD2, PSMD3, PSMD5, PSMD7, PSMD8, PSPC1, PTBP1, PTCD3, PTDSS1, PTGES3, PTGR3, PTK2, PTPMT1, PTPN1, PTPN2, PTPRF, PTRH1, PTRH2, PUF60, PUM1, PUM3, PURA, PURB, PUS1, PWP1, PWP2, PYCR1, PYCR2, PYCR3, PYM1, QKI, QNG1, QPCTL, QRICH1, QSOX2, RAB11FIP1, RAB11FIP5, RAB13, RAB14, RAB18, RAB1A, RAB21, RAB30, RAB32, RAB34, RAB3A, RAB3B, RAB3D, RAB5A, RAB5B, RAB5C, RAB6A, RAB6B, RAC2, RACGAP1, RACK1, RAD21, RAD50, RAD51, RAE1, RAI14, RALY, RAMAC, RAN, RANBP2, RANGAP1, RAP2B, RARS1, RASSF8, RB1CC1, RBBP4, RBBP5, RBFA, RBM10, RBM12B, RBM14, RBM15, RBM15B, RBM17, RBM19, RBM22, RBM25, RBM27, RBM28, RBM3, RBM34, RBM39, RBM42, RBM45, RBM5, RBM6, RBM7, RBM8A, RBMS2, RBMX, RBMXL1, RBP1, RBX1, RCC1, RCC1L, RCC2, RCE1, RCL1, RCN2, RDH11, RECQL, RECQL4, REEP5, RER1, RETSAT, RFC1, RFC2, RFC3, RFC4, RFC5, RFTN1, RGS19, RHBDF2, RHEB, RHOF, RHOG, RHOT2, RIDA, RIF1, RIOX1, RIOX2, RMDN1, RMDN3, RNF13, RNF138, RNF170, RNF185, RNF2, RNF41, RNF5, RNH1, RNMT, RNPS1, RO60, RP2, RP9, RPA1, RPA2, RPA3, RPF1, RPF2, RPIA, RPL10, RPL10A, RPL11, RPL12, RPL13, RPL14, RPL15, RPL18, RPL18A, RPL19, RPL21, RPL22, RPL22L1, RPL23, RPL23A, RPL24, RPL26, RPL26L1, RPL27, RPL27A, RPL28, RPL29, RPL3, RPL30, RPL31, RPL32, RPL34, RPL35, RPL35A, RPL36, RPL36AL, RPL37A, RPL38, RPL4, RPL5, RPL6, RPL7, RPL7A, RPL7L1, RPL8, RPL9, RPLP1, RPLP2, RPN1, RPN2, RPP14, RPP25L, RPP30, RPP38, RPP40, RPS11, RPS12, RPS13, RPS14, RPS15, RPS15A, RPS17, RPS18, RPS19, RPS19BP1, RPS2, RPS20, RPS21, RPS23, RPS24, RPS25, RPS27, RPS27L, RPS28, RPS29, RPS3, RPS3A, RPS4X, RPS5, RPS6, RPS7, RPS8, RPS9, RPSA, RPUSD3, RRAS2, RRBP1, RRP1, RRP12, RRP15, RRP1B, RRP36, RRP7A, RRP8, RRP9, RRS1, RSBN1L, RSF1, RSL1D1, RSL24D1, RTCB, RTN1, RTN2, RTN3, RTN4, RTRAF, RTTN, RUNX1, RUSF1, RUVBL1, RUVBL2, S100A10, S100A16, S100A8, S100A9, SACK1D, SACK1H, SAFB, SAFB2, SAMM50, SAP18, SAR1A, SAR1B, SARNP, SARS2, SART1, SART3, SCAF11, SCAMP2, SCAMP3, SCAMP4, SCCPDH, SCD, SCD5, SCFD1, SCFD2, SCO2, SCRIB, SCRN3, SDC1, SDC2, SDC4, SDCCAG8, SDF2, SDF2L1, SDHA, SDHB, SEC11A, SEC16A, SEC22B, SEC23A, SEC23B, SEC24A, SEC24C, SEC61B, SEC61G, SEC62, SEH1L, SEL1L3, SELENBP1, SELENOK, SEMA7A, SERBP1, SERPINB12, SERPINB3, SERPINB6, SERPINE1, SERPINH1, SF1, SF3A1, SF3A2, SF3A3, SF3B1, SF3B2, SF3B3, SF3B4, SF3B5, SF3B6, SFN, SFPQ, SFXN1, SFXN2, SFXN3, SFXN4, SGPL1, SH3BGRL, SH3BGRL3, SHMT2, SHROOM3, SIGMAR1, SIPA1, SIPA1L1, SIRT7, SKP1, SLC16A1, SLC1A5, SLC25A1, SLC25A10, SLC25A11, SLC25A12, SLC25A13, SLC25A15, SLC25A19, SLC25A3, SLC25A4, SLC25A5, SLC25A6, SLC27A4, SLC2A1, SLC35E1, SLC35F2, SLC38A2, SLC39A14, SLC39A9, SLC3A2, SLC44A1, SLC7A1, SLC7A11, SLC7A5, SLIRP, SLMAP, SLTM, SLX9, SMARCA1, SMARCA4, SMARCA5, SMARCB1, SMARCC1, SMARCC2, SMARCD2, SMARCE1, SMC1A, SMC2, SMC3, SMC4, SMCHD1, SMIM7, SMNDC1, SMPD4, SMTN, SMU1, SNAP23, SND1, SNRNP200, SNRNP70, SNRPA, SNRPA1, SNRPB2, SNRPC, SNRPD1, SNRPD2, SNRPD3, SNRPE, SNRPF, SNTB2, SNU13, SNW1, SNX12, SNX14, SNX18, SNX19, SNX8, SNX9, SON, SP1, SP3, SPAG5, SPATA20, SPATS2, SPATS2L, SPECC1, SPOUT1, SPRYD4, SPTAN1, SPTBN1, SPTBN2, SPTLC1, SPTLC2, SQLE, SQSTM1, SRFBP1, SRP14, SRP68, SRP9, SRPK1, SRPRA, SRPRB, SRR, SRRM1, SRRM2, SRRT, SRSF1, SRSF10, SRSF11, SRSF3, SRSF5, SRSF6, SRSF7, SRSF9, SSB, SSBP1, SSR1, SSR3, SSR4, SSRP1, STAT1, STATH, STAU1, STAU2, STEEP1, STIP1, STK3, STOML2, STRAP, STRBP, STRIP1, STRN, STT3A, STT3B, STUB1, STX17, STX8, SUGP2, SUMO1, SUN1, SUPT16H, SUPT4H1, SUPT5H, SUPT6H, SUPV3L1, SURF4, SVIL, SYF2, SYNCRIP, SYNE1, SYNE2, SYNE3, SYNPO, SYPL1, SYT11, TAF15, TAF6, TAGLN2, TAP2, TAPBP, TARDBP, TARS2, TAX1BP1, TBL2, TBL3, TCAF1, TCERG1, TCF20, TCHH, TCOF1, TCP1, TECR, TEFM, TENM2, TENM3, TENT4B, TEP1, TERF2, TERF2IP, TEX10, TEX2, TFAM, TFB1M, TFB2M, TFG, TFRC, TGM1, TGM2, TGM3, THAP11, THEM6, THOC1, THOC2, THOC5, THOC6, THRAP3, THY1, THYN1, TIA1, TIAL1, TIGAR, TIMM17A, TIMM17B, TIMM21, TIMM44, TIMM50, TIMMDC1, TIMP2, TINAGL1, TIPE1, TIPRL, TJP1, TJP2, TK1, TKT, TLN1, TM9SF1, TM9SF2, TM9SF3, TM9SF4, TMA16, TMCO1, TMED1, TMED10, TMED9, TMEM106C, TMEM109, TMEM11, TMEM126A, TMEM128, TMEM160, TMEM165, TMEM201, TMEM208, TMEM209, TMEM223, TMEM259, TMEM33, TMEM43, TMEM70, TMEM9, TMOD1, TMOD3, TMPO, TMPPE, TMX1, TMX3, TNFRSF12A, TNIP1, TNKS, TNKS2, TNPO1, TNRC6A, TNRC6B, TOE1, TOLLIP, TOM1, TOMM20, TOMM22, TOMM34, TOMM40, TOMM7, TOMM70, TOP1, TOP2A, TOP2B, TP53BP1, TPI1, TPM1, TPM2, TPM3, TPM4, TPR, TPRN, TPX2, TRA2A, TRA2B, TRAF4, TRAM1, TRAPPC2L, TRAPPC3, TRIM21, TRIM23, TRIM25, TRIM27, TRIM28, TRIM32, TRIM4, TRIO, TRIP12, TRIP13, TRIR, TRMT11, TRMT112, TRMT61A, TRPT1, TRRAP, TRUB2, TSG101, TSLIG3A, TSLIG3B, TSN, TSPAN9, TSPYL1, TSPYL5, TSR1, TTN, TUBA1A, TUBA1B, TUBA4A, TUBB, TUBB2B, TUBB3, TUBB4A, TUBB4B, TUBB6, TUBB8, TUFM, TULP3, TUSC3, TWF1, TWF2, TXN, TXN2, TXNDC12, TXNDC15, TXNDC17, TXNDC5, TXNL4A, TYK2, TYMS, U2AF2, U2SURP, UACA, UBA1, UBA52, UBAC2, UBAP2, UBAP2L, UBE2G2, UBE2K, UBE2L3, UBE2O, UBIAD1, UBL5, UBTF, UBXN1, UCHL1, UFL1, UFM1, UFSP2, UGP2, UHRF1, ULBP2, ULBP3, UMPS, UNC45A, UPF1, UPF2, UQCR10, UQCRC1, UQCRC2, UQCRQ, URB1, URB2, USP10, USP39, USP7, USP9X, UTP11, UTP14A, UTP15, UTP18, UTP20, UTP23, UTP3, UTP4, UTP6, UTRN, VAMP7, VAPA, VAPB, VAT1, VBP1, VCP, VDAC1, VDAC2, VDAC3, VIM, VIRMA, VKORC1, VKORC1L1, VMA21, VMP1, VPS13C, VPS28, VPS35, VPS4A, VRK1, VRK2, VTA1, VTI1B, WBP11, WBP2, WDR1, WDR11, WDR12, WDR18, WDR3, WDR33, WDR36, WDR43, WDR45B, WDR46, WDR48, WDR5, WDR55, WDR6, WDR74, WDR75, WDR77, WDR82, WIZ, WTAP, WWP2, XAB2, XIRP1, XPNPEP1, XPO1, XRCC1, XRCC5, XRCC6, XRN2, XTBD1, YAE1, YARS2, YBX1, YBX3, YES1, YIPF5, YKT6, YLPM1, YME1L1, YTHDC1, YTHDC2, YTHDF1, YTHDF2, YWHAB, YWHAE, YWHAG, YWHAH, YWHAQ, YWHAZ, ZBTB7A, ZC3H11A, ZC3H13, ZC3H14, ZC3H15, ZC3H18, ZC3H7A, ZC3H8, ZC3HAV1, ZC3HAV1L, ZCCHC10, ZCCHC3, ZCCHC8, ZCCHC9, ZCRB1, ZFPL1, ZFR, ZMYM3, ZNF148, ZNF185, ZNF207, ZNF281, ZNF326, ZNF384, ZNF593, ZNF638, ZW10
